Gene lists read by software from the paper's tables and supplementary files (Rummagene). Names were converted to human gene symbols, whatever the organism studied; row order is not kept.

Genes (73): HECTD4 DCPS ATXN2 PMFBP1 IGF2R ELAPOR1 APOA5 SLC22A2 DMPK PLCG1 CLPTM1 GATAD2A CELSR2 CMTM6 ZNF180 TMED1 ABCG8 APOB DHODH HAVCR1 LDLR DHX38 CARM1 ACAD10 PSRC1 MYBPHL QTRT1 BCAM SLC44A2 TMEM116 BRAP PCSK9 ZNF229 PPARG DNAJC13 HMGCR OASL POLK NPC1L1 DYNC2LI1 ABCA1 HNF1A TNXB NECTIN2 PTPN11 ZPR1 ALDH2 SPTY2D1 SLC22A3 SLC22A1 ILF3 TRAFD1 ZHX3 BUD13 BSND C12orf43 ABCG5 ST3GAL4 CERT1 DNM2 CETP MARCHF1 PVR OBP2B NKPD1 SP4 MAPKAPK5 SMARCA4 RPH3A TOP1 LPA BCL3 WHR1
Column: 439_2016_1647_MOESM1_ESM.docx-0-Locus
Caption: Supplementary material 1 (DOCX 1523 kb)

Genes (5): FADS2 ABO HMGCR SLC22A3 PTPN1
Column: 439_2016_1647_MOESM1_ESM.docx-2-Gene
Caption: Supplementary material 1 (DOCX 1523 kb)

Genes (36): ACSL1 SPATA31H1 DDB2 NRBP1 SPI1 DGKB NR1H3 MYL7 YKT6 SPC25 NOSTRIN GCK IFT172 GCKR CELF1 TBCD ZNF750 MADD MYBPC3 HK1 SPTA1 MTCH2 ZNF512 FN3KRP HFE RAPSN C2CD4A ADCY5 MTNR1B G6PC2 SLC30A8 CAMK2B ABCB11 ACP2 NUP160 TCF7L2
Column: 439_2016_1647_MOESM2_ESM.docx-0-Gene
Caption: Supplementary material 2 (DOCX 202 kb) Data File S1: Summary estimates from GWAS meta-analysis of glycemic traits (fasting glucose, fasting insulin, fasting proinsulin and HbA1c) and type 2 diabetes to yield a glycemic burden composite

Paper: PMC4835528
